Paper: PMC9178829
Gene lists read by software from the paper's tables and supplementary files (Rummagene). Names were converted to human gene symbols, whatever the organism studied; row order is not kept.

Column: 12943_2022_1603_MOESM2_ESM.xlsx-Table_2-Unnamed_1
Caption: open chromatin-associated genes whose transcripts were also upregulated (Supplementary Fig. 3A and Supplementary Table **1**)  Additional file 2: Supplementary Table 1. List of 223 common genes from comparison between unique regions by ATAC-seq and differentially upregulated (UP_REG DR) genes by RNA-seq in U937 shCBX2 cells. Supplementary Table 2. List of 25 genes included in the GO molecular function kinase binding (FDR q-value = 1.95 e-9). Supplementary Table 3. List of 334 common genes from comparison between unique regions by ATAC-seq and differentially downregulated (DOWN_REG DR) genes by RNA-seq in U937 shCBX2 cells. Supplementary Table 4. GO biological processes of 334 common genes from comparison between unique regions by ATAC-seq and the differentially downregulated (DOWN_REG DR) genes by RNA-seq in U937 shCBX2 cells. Supplementary Table 5. GO Molecular Function of 334 common genes from comparison between unique regions by ATAC-seq and differentially downregulated (DOWN_REG DR) genes by RNA-seq in U937 shCBX2 cells. Supplementary Table 6. GO KEGG pathways of 334 common genes from comparison between unique regions by ATAC-seq and differentially downregulated (DOWN_REG DR) genes by RNA-seq in U937 shCBX2 cells
Genes (25): BMPR2 CDKN1A CDKN2B CEBPB CIRSR DACT1 DUSP10 DUSP4 DUSP5 IRS2 MAPK8IP2 MAPK8IP3 MVP NBEAL2 PIK3IP1 PTK2 PTPN23 RARA RASGRP3 RHOBTB2 SKI SP100 SQSTM1 TGFBR2 TP53
